Gene lists read by software from the paper's tables and supplementary files (Rummagene). Names were converted to human gene symbols, whatever the organism studied; row order is not kept.

Genes (12): DYRK1A, SINHCAF, B3GNT9, SNN, FBXO42, BCL2L2, RO60, SIRT1, NRG3, ZBTB38, ZBTB4, RSKR
Column: pone.0118745.s010.docx-0-miR-601_Target_Gene; pone.0118745.s010.docx-0-miR-601_Target_Gene_1
Caption: Top 12 putative gene targets and function for miR-601.Twelve genes with the lowest scores and highest probability of being targeted by miR-601 according to TargetScan and microRNA.org are listed with their known gene functions.(DOCX)  Click here for additional data file

Genes (97): PSMA5, TRAF5, RSKR, ARRB1, TMEM242, TSC1, XIAP, KCNJ12, SEC61A1, PRRC2B, GPX8, ZBTB4, GPR12, PURB, PALM2AKAP2, TMEM132B, ST8SIA3, NFKBIZ, SIRPA, INSIG1, HLF, LHFPL2, POU2F1, RICTOR, PTPN11, ZFHX4, PTP4A1, GLIPR2, EIF4EBP3, FBLN7, ETNK1, RGS9BP, SH3TC2, LBH, SH2B3, CUL3, NRP2, ZBTB44, NME9, TEC, ANKRD6, DELE1, FBXO42, ANKHD1-EIF4EBP3, AAK1, RBBP4, SLC6A6, BCL2L2, ISOC1, MBNL1, CD109, WIZ, CLMN, ZBTB38, MATR3, CYTH3, MGA, SIRT1, FAM120C, UNC5C, PRKACB, AQP1, NRG3, PRR14L, ALG9, ZNF385A, JUP, DYRK1A, FOXG1, NFAT5, KCNK10, CDC73, MIER1, IQSEC1, PIK3R3, B3GNT9, MCMBP, TAOK1, JCAD, WDR87, PCDH11Y, EEA1, RO60, RIMOC1, YWHAZ, TSTD2, ELAVL1, SINHCAF, SNN, LHX1, ZDHHC17, EML1, PPP2R2D, DUSP5, SOX11, ZNF710, TAFA5
Column: pone.0118745.s009.docx-0-miR-601_target_gene
Caption: radiation response [87,88]. Additional putative targets of both miR-601 and miR-4516 are shown in **S8**  Putative targets of miRNAs, miR-601 and miR-4516, within our predictive model of biochemical recurrence post-salvage RT (second biochemical recurrence).All targets of both miR-601 and miR-4516 are listed with scores according to both TargetScan and microRNA.org. miR-4516 was not listed in microRNA.org.(DOCX)  Click here for additional data file

Genes (44): CASP3, FBXO42, ALDH3A1, SIRT1, TAF11, B3GNT9, PPP1R13B, GRM3, RAB29, JAK1, GUF1, RO60, PACRGL, NLGN1, SINHCAF, HLA-F, SLC38A9, APOO, FMN2, ZBTB38, MFSD8, SVBP, SNN, TMCO5A, SH3BGR, EEF1E1, CDHR1, GOLGA8A, CSRNP3, LURAP1L, CA2, CFAP58, RSKR, ZBTB4, TSPAN8, CDKAL1, NRG3, BCL2L2, POU2F2, RASGRP3, EFNA4, LRRCC1, DYRK1A, FGF20
Column: pone.0118745.s009.docx-0-miR-601_target_gene_1

Genes (112): ATOH8, ZNF618, GRIK3, HMG20A, PEA15, GAS2, CREB3L2, PITX3, VMA12, TEDDM1, MNT, WDTC1, MARK2, SLC25A1, TNS1, CYRIA, PAG1, TRIOBP, PDE4A, GRAMD2A, PDLIM2, RNF10, ZNF652, PPP1R11, ZNF202, FAM110B, HCFC1, UBE2N, PALM, ARHGAP30, SDK2, TRIM46, CDK2AP2, DHCR7, NUP50, TESMIN, LIN28A, FBXO45, SP1, VAMP1, G3BP2, AGO1, B3GNT7, MR1, OLFML2B, SMG7, SLC7A1, OPN1LW, FXR2, BCAS3, TADA3, CYSLTR2, AFF4, LRP4, ETV4, ZNF853, RPS6KA3, OSBPL7, STMN3, BRD3, SHOX2, VANGL2, RFX1, GGA1, GNAI2, STUM, ST8SIA2, ALG9, IGDCC3, SAMD4B, TMEM151A, MYO1E, PPP2R1A, PHF8, KLHL27, GPR173, SPOCK1, NEK8, JADE2, PRKACA, NPAS4, DDX17, ADD2, TMOD1, HELZ, HIF3A, TSPAN5, RAP1GDS1, AAK1, ST6GAL1, TLX1, CREB5, GGCX, RECQL5, NUMA1, CASC3, SLC25A29, PPP2R5D, KHNYN, APBA1, PDPN, BSN, MTCL1, EIF4B, GPD1, CACYBP, ITGA2B, NEUROD2, NLGN2, CD2BP2, CHAD, KLF3
Column: pone.0118745.s009.docx-0-miR-4516_target_gene

Genes (10): HCFC1, PPP1R11, TESMIN, PHF8, ST6GAL1, CREB5, GAS2, VMA12, TRIM46, GRAMD2A
Column: pone.0118745.s011.docx-0-miR-4516_Target_Gene
Caption: novel miRNAs, including miR-601 and miR-4516 were identified using TargetScan [79] and microRNA.org [80] (S7–**S10 Tables**)  Top 10 putative gene targets and function for miR-4516.Ten genes with the lowest scores and highest probability of being targeted by miR-4516 according to TargetScan are listed with their known gene functions.(DOCX)  Click here for additional data file

Genes (96): SIN3A, UBR1, SPATA6, CMTR2, KDELR2, GLCE, GJA5, SMURF1, PLPPR5, CALCR, ZSCAN20, IL36B, ATP10B, CHD9, PPP1CB, UBN2, TAF7L, OTUD5, ZNF385A, SPTBN4, RGL1, PCGF3, CDH24, RIMS1, HELZ, KSR2, PIP4K2C, LAMC2, SORT1, SMG6, GALNT2, ADGRB3, RNF144A, KIAA1755, DCAF8, GSG1L, MTSS2, TAOK1, CPLX2, EFNB1, FCRL1, RPS6KA3, PTGIR, PDE1B, MTDH, NCK2, TUB, VGLL3, PEG3, HLF, TXNL4B, TBL2, RDH10, GANC, GPM6A, GPAT4, SPIN1, CCDC85C, PTGS1, DCUN1D5, FBN1, VASH1, ANKRD52, RBBP4, PTEN, ITGB3, ENY2, ETS1, PPM1E, FOXH1, ELK1, TLK2, ARID2, FBXL5, RNF8, LASP1, STN1, LARP4B, DIAPH1, BCORL1, RAP1GDS1, DAAM2, KCNA1, MID2, DCX, CD93, CDK5R1, RND2, SHANK3, ATL2, TPM4, SYT9, GRIPAP1, KPNA1, SPEG, TM9SF3
Column: pone.0118745.s008.docx-0-miR-1193_target_gene
Caption: novel miRNAs, including miR-601 and miR-4516 were identified using TargetScan [79] and microRNA.org [80] (**S7**)  Putative targets of novel miRNAs, miR-1193 and miR-626 associated with biochemical recurrence post-salvage RT (second biochemical recurrence).All targets of both miR-1193 and miR-626 are listed with scores according to both TargetScan and microRNA.org.(DOCX)  Click here for additional data file

Genes (48): DAAM2, GSG1L, TXNDC2, CEP128, GARIN1B, DGKH, LARS1, PCF11, ERMAP, NOL10, BCAM, LSM12, GRIPAP1, ASZ1, SUCLG2, KL, MSTN, SMG6, TMCO4, TBC1D31, NMI, TOP2A, EXOSC3, OOSP1, VAT1L, SPATA6, SCN8A, ITGA1, NBEAL1, USP15, VRK2, PDK1, TRIM27, CTTNBP2NL, KDELR2, RDH10, PTK2, CDC14A, CMTR2, GNG13, NKAIN2, UBE3D, RNASET2, LRRC1, CADM2, TRAFD1, CHD2, SMAD4
Column: pone.0118745.s008.docx-0-miR-1193_target_gene_1

Genes (187): STARD9, PPP3R1, LMOD3, NUDT11, RUNX1T1, RNF6, MAGI2, BACH2, LPIN2, TMCC1, HDAC8, MRTFB, ZDHHC22, ZFAT, PYGO2, LIF, MRTO4, MAP2K7, SMARCD1, ARFGAP2, MAP1B, UBE2QL1, MDGA2, TYW3, HCN4, CSRNP3, TNIK, SDC1, FOXO1, LMOD1, FOXC1, RRP15, WNK3, PDAP1, DMXL1, CTPS1, PPM1E, HAP1, MXD3, SLAIN1, MECP2, BCR, ZNF526, PHF23, PODXL, SYPL2, GPATCH4, COPS2, KCNN3, SOX1, RBMS1, FOXO3, ATP5F1C, PLPP3, RYBP, SLC9A9, UBL3, USP28, PRCD, SZRD1, UBR5, ZBTB38, CTIF, ACER2, VAPB, DLG2, KDM7A, KIAA0040, SERBP1, GLIS3, BMP8B, ABHD2, PRKG1, EIF4E3, SETD7, NEO1, B4GALT4, GALNT17, IGF1, CNR1, CRNN, CLCC1, CORO1C, APOBEC2, SMO, PDSS2, IGFBP5, LAS1L, CARM1, CBX7, MGRN1, CENPP, CA12, MOCS1, CACNA1I, LRRC4, ZNF609, TUB, EXOC5, DPY19L3, SOX9, ETV6, ARFGAP3, LPP, CAMKK2, MPRIP, JPH1, MYEF2, TRIM3, PANK1, AKAP5, ELL, RIMKLA, OSBPL3, HTR4, NFAM1, BCAT1, RBM39, KCNE5, DNM3, MEIS2, KY, DAB2IP, MCTS1, SEMA6A, ZC3H11A, ARMC10, FPGT-TNNI3K, TNNI3K, GNG2, RASAL2, SELENOT, DYRK4, PTMS, RAD23A, LARP4B, DIXDC1, BCL11A, XRRA1, SCRT2, ADAM19, GLE1, MEX3A, SLC60A1, RAB1A, DMRTB1, NFYA, FREM2, WDR55, LRATD1, SEC61A2, CASQ2, TENM4, C3orf70, KIAA1671, NFIA, GIT2, MTDH, LMX1B, SGPL1, SOX11, MBNL1, AFF4, ESYT1, INPP5A, SCN4B, SLC18A2, GPHN, AKT3, NPAS3, HDX, SPOPL, ACSL3, GRB10, CLDN18, NAA15, PAPOLB, TLK2, CREB5, PRP4K, LOX, CHRAC1, ATP5PB, ZBTB47, DVL2, SHROOM3, FBXO41
Column: pone.0118745.s008.docx-0-miR-626_target_gene

Genes (48): ACER2, DYRK4, ATP5F1C, CNTNAP3B, PAPOLB, RBM39, KNDC1, ARID4B, TLL1, CRACDL, MGAT2, TRIM23, SHTN1, MS4A4E, NCKAP5, TMEM52B, HNRNPA1, ZNF398, SLTM, GNG2, PTBP2, UBXN7, GPD2, RNF6, TFAP2D, DMAC2L, ARHGEF6, CWC27, AZI2, ZIM3, TRAPPC2, STK33, PNISR, DGKB, SLC2A1, GPALPP1, DPY19L3, DTNA, CREBL2, KCNH8, ZNF660, FIP1L1, EYA1, PAIP2, RAB1A, KIZ, ERBIN, ANKS3
Column: pone.0118745.s008.docx-0-miR-626_target_gene_1

Paper: PMC4356539
